Paper: PMC10674956
Source: Rummagene, which extracts columns of genes from supplementary tables. Genes are given as human symbols even where the study used another organism, and not in the table's order.

Column: pharmaceuticals-16-01555.nxml--Unnamed_1
Caption: clear understanding of the nAMD condition, all the results were pooled in four tables. **Table 2**  AMD-related results showing three significant gene lists, six miRNAs, four lncRNAs, and seven metabolites that were shared between the metabolite–metabolite interaction network (MMIN) and metabolite–gene–disease interaction network (MGDIN) via degree and betweenness centralities as well as 25 metabolites based on the fuzzy logic model, deep learning, and the genetic algorithmlncRNAsShared Metabolites between the MMIN and MGDIN Networks via Degree and Betweenness centralitiesCFHVEGFAAPOETOMM40PVRL2ABCA1
Genes (18): TIMP3 CFH RPGR CFI VEGFA C1QTNF5 TLR4 APOE C9 TNFRSF10A CFB NMNAT1 SQSTM1 ERCC6 C2 C3 SLC16A8 ABCA4

Column: pharmaceuticals-16-01555.nxml--Unnamed_2
Genes (14): COL1A2 SPDYE1 UBC MUC1 P3H3 SERPING1 COL4A1 COL14A1 FN1 BMP1 COL18A1 COL1A1 PDGFA C1S

Column: pharmaceuticals-16-01555.nxml--Unnamed_3
Genes (6): APOE VEGFA ABCA1 TOMM40 CFH NECTIN2
